Paper: PMC6441047
Source: Rummagene, which extracts columns of genes from supplementary tables. Genes are given as human symbols even where the study used another organism, and not in the table's order.

Column: 41419_2019_1387_MOESM1_ESM.docx-0-Gene_Symbol
Caption: either vehicle control (DMSO) or physiological doses of TMZ (50 μM, see Supplementary Fig. **1**)  Supplementary Figures
Genes (189): TPM2, RPL10A, GDF15, CALM2, EBNA1BP2, NDUFAF3, SLC2A3, PIR, ATP5F1A, CREB1, ATIC, DAD1, BTG1, MDH2, AIF1L, LAMC3, VIM, FASN, RPS4X, ITIH5, PGD, FABP7, CCND1, NME4, ACP1, TCAF1, SPRY1, PNPT1, ABCA1, FEN1, CCT7, WBP2, ACTG1, SCG2, SRP9, RPS2, INSIG1, RPL12, SEC61G, NQO1, SCD, TMEM158, JUND, MT2A, SQSTM1, IFITM3, LILRB3, CDH2, MYL12A, RPL3, DNMT1, FARSB, TUBB2B, COL1A2, HNRNPAB, NACA, RPL29, B2M, UBB, ATP5F1B, LGALS1, SLC1A3, ASNS, IL18, SRP14, RPS8, RPS15A, PPIAL4A, HNRNPD, NME1, MANF, ANXA1, MDH1, ZNF430, GABPB2, HSPD1, IFITM2, MCM7, GPX4, H2BC12, PFN1, EIF4A2, SERPINE2, RPL4, SAT1, NEDD8, ZNF674, NDUFB3, CDC20, TMCO1, RPL17, CXCL8, ORC6, ATP1A1, IER3, TKT, BEX1, PABPC1, CD24, HSPA8, CKS1B, PCBP1, SNRPG, CCR6, RPL13A, GAPDH, TRMT112, EGR1, NOP53, TIMM23, AKR1D1, ACTB, FTL, GAS1, DNAJB11, MRPL33, PDE4C, CD81, HMGCS1, FKTN, FAM177A1, TUBA1A, RPL9, DBNDD2, GJC1, H3-3A, SOD2, APOE, PSMB7, POLE3, UBE2C, SNRPF, RPS18, ALDH3A2, AK2, TUBA1C, FOS, MACROH2A1, EIF4G2, AARS1, GNG11, H4C3, ADM, SRXN1, CCNI, AKR1B1, ROCK2, VCAM1, VEGFB, LDLR, CEBPB, ENO1, FDFT1, UQCRH, LSM3, RPL31, NFKBIA, PAICS, LDHA, ARF4, RPS3A, HEBP1, LAMC1, PCBP2, NUCLEOLIN, SLC44A4, DYNLL1, TXN, MFAP4, RPL36, PCLAF, ANXA2, ATP5PB, CDCA5, H2AZ1, SHCBP1, CAV1, TIMP1, GLRX5, CDC42EP4, RPL6, ARL6IP1, MYL6, YWHAQ, BUD31, CDC37, HNRNPM, RPLP0, MT1A

Column: 41419_2019_1387_MOESM1_ESM.docx-1-PROBE
Caption: either vehicle control (DMSO) or physiological doses of TMZ (50 μM, see Supplementary Fig. **1**)  Supplementary Figures
Genes (56): THY1, EPCAM, IKBKB, NOTCH2, MYC, SOX2, MERTK, HDAC1, NFKB1, SNAI1, FOXA2, CD34, PTCH1, LATS1, GSK3B, FZD7, ITGA6, ETFA, MYCN, CD44, FOXP1, ITGB1, TWIST1, FGFR2, MAML1, ZEB1, YAP1, ITGA2, MS4A1, LIN28B, AXL, JAK2, CXCL8, ITGA4, NOTCH1, JAG1, PROM1, DACH1, WWC1, NANOG, SAV1, KLF17, SIRT1, POU5F1, PTPRC, EGF, PECAM1, GATA3, ID1, BMP7, DKK1, ALDH1A1, ATXN1, KLF4, CD38, WNT1
